Paper: PMC9675326
Source: Rummagene, which extracts columns of genes from supplementary tables. Genes are given as human symbols even where the study used another organism, and not in the table's order.

Column: cmar-14-3175.nxml--Sample_Collection_Time
Genes (9): ARID1A BRAF CDKN2A FGF19 FGF3 FGF4 NF1 NFE2L2 NRAS
